Paper: PMC12080576
Source: Rummagene, which extracts columns of genes from supplementary tables. Genes are given as human symbols even where the study used another organism, and not in the table's order.

Column: ijmsv22p2419s1.pdf-0-Unnamed_1
Genes (37): TMEM81, MRPL9, CCT3, CACYBP, UBE2T, ACBD6, PSMB4, TBCE, GLRX2, SF3B4, KRTCAP2, CKS1B, SCNM1, VPS72, UFC1, SNRPG, LYPLAL1, TMEM183A, FH, COA6, HAX1, PRDX6, PSMD4, H3-3A, SNRPF, RABIF, MRPL24, DAP3, MIX23, FLAD1, SSR2, PFDN2, MTX1, TIMM17A, SSBP1, RBM34, CNIH4

Column: ijmsv22p2419s1.pdf-0-Unnamed_3
Genes (35): ATP5MJ, TSEN15, ILF2, NDUFS2, POLR2H, UBE2Q1, SCAMP3, DEDD, ARL8A, MAGOHB, GNPAT, CHD2, HDGF, TPRKB, AKAP13, SEM1, LAMTOR2, HERC2, RBIS, UCK2, NAXE, AHNAK, RAB25, NOPCHAP1, TMEM258, CBX6, PMF1, LEPROT, GGPS1, MRPL47, SNRPD1, NFATC2, MRPL55, HSPE1, SDHC

Column: ijmsv22p2419s1.pdf-0-Unnamed_5
Genes (37): VPS13C, SNRPD2, HNRNPC, GARIN2, MORN2, TIPRL, MYOF, ATP5MF, TFB2M, UBR4, ELK3, UXT, TOR3A, SMIM26, ZNF366, B4GALT3, TXNDC17, PSMA2, CHTOP, NENF, ZBTB38, MGST3, TRMT10C, ARPC5, GEMIN6, BLTP1, GGCT, SLIRP, NME1, PDCD5, SRSF3, NOP58, METTL5, RAPGEF1, TOMM5, RNF187, TTBK2

Column: ijmsv22p2419s1.pdf-0-Unnamed_6
Genes (39): SRSF7, SNX29, CACNA2D1, LAGE3, POMP, SFXN4, CKS2, POLR2J, METTL1, PALM2AKAP2, RFC2, EBPL, SUMO1, SETX, ATP5F1C, ASXL2, NOP16, DYNLL1, MRPS24, SNRPB2, RPL30, NVL, ARV1, NDUFAB1, ZNF699, RPL24, METTL18, RORA, TRIM56, PSMG2, UBL5, GTF3C6, TBCA, SARNP, DENND4A, GPRIN3, ERCC6L2, NDUFS5, SLC30A4

Column: ijmsv22p2419s1.pdf-0-Unnamed_8
Genes (37): PFDN6, HIVEP3, TIMM9, NR2C2AP, MRPS33, MARCHF8, S100A11, MRPL18, PSMA3, BOLA2, H2AZ1, RRP15, JPT1, APH1A, PPP1R14B, PIKFYVE, MRPL1, MASP2, EMG1, RPS21, MSTO1, PTRH2, PLEKHM3, EVI5, TBC1D7, ELOC, GCC2, ZNF695, UBQLN4, HNRNPAB, TRMT112, SF3B6, HIPK1, NDUFB3, LBHD1, GNA11, NDUFA12

Column: ijmsv22p2419s1.pdf-0-Unnamed_10
Genes (38): NCOA1, NDUFB6, EXOSC1, CSNK2B, NME2, BPNT1, JAK1, PDCL3, NUF2, KIF13A, KMT2D, TSACC, SNRPA, SECISBP2L, ATP5PF, SAMD8, FAM168A, RPP38, ZNF692, BUD31, RNPEP, YAE1, PLBD2, CENPW, RC3H2, RMI2, PKD2, BOD1L1, AKAP10, TIMM10, RGPD4, TMCO1, PREX2, CTDSP2, DNAH14, ATP5MC1, RGP1, PRDM2

Column: ijmsv22p2419s1.pdf-1-SRP9
Genes (39): EFNA4, DPP8, ATP5MK, ATP5F1E, RNASEH2A, PLXNC1, RPL39, HNRNPU, TGOLN2, HDDC2, CRIM1, CPED1, TCP11L2, SNRPC, PCDHGB7, SNRPB, ARF1, TMEM9, TSHZ2, EXOC6B, PRCC, DPY30, PA2G4, NHP2, JTB, RFC4, RNF111, MIGA1, SPEN, NDUFA1, MRPS17, MTMR3, PFDN4, MAPKBP1, PIGC, ATXN1L, PSMB1, PIN4, HERC1

Column: ijmsv22p2419s1.pdf-1-MRPS14
Genes (35): PPP4C, CCDC59, ABRACL, EXOSC8, TMEM147, HERC3, ENSA, ZEB2, SEC61G, MRPL36, ERH, MPC2, NTPCR, ALKBH2, AIDA, P2RX7, FAT4, N4BP2, CEP85L, IMMP1L, MRPL51, ZNF106, TOMM6, HINT1, HECTD4, MTMR10, PAM16, BOLA3, FAM114A1, NXT1, MRPL48, IKZF4, RPL38, RPS24, CBX7

Column: ijmsv22p2419s1.pdf-1-JMJD4
Genes (39): MINDY2, REST, DMXL1, NDST2, SH2B3, ANAPC7, BICC1, EFCAB14, BMPR2, SF3B5, BOLA1, NDUFB1, RAD54L2, FDPS, UQCRH, LMTK2, CREBRF, RAPGEF2, DDR2, MRPS9, THOC7, EBP, ZBTB4, NACC2, CLCN6, MYO5A, MTFR2, ITGB3, CDKN3, RPL26L1, RAB5IF, RPP30, NABP2, MRPL13, PSMC1, POLR1C, ITGA8, DNAAF9, MRPL3

Column: ijmsv22p2419s1.pdf-1-SLC12A6
Genes (10): RPF2, WDFY3, BMP2K, SPTBN1, MAST4, COX6B1, RTRAF, CHD9, MGAT5, TRIM11

Column: ijmsv22p2419s1.pdf-1-Unnamed_0
Genes (27): GTF2A1, DGUOK, MAGI1, GAR1, PSENEN, KLF13, RBFOX2, PLEKHM1, PARP1, TADA1, LRR1, PTPRG, HSPG2, PSMB7, PLPP3, CCDC186, LILRA1, COXFA4, RAPGEF6, NOP56, TEP1, MEF2A, MRPS16, TIMM17B, NHSL2, SH3BP5L, CLK2

Column: ijmsv22p2419s1.pdf-1-ATP5PO
Genes (39): DUSP23, PDPR, KLHL11, RAB4A, SS18L2, EIF5AL1, LRP1, NUCKS1, RGPD3, COX6A1, DTL, WDR44, UQCRQ, GTF2H5, PYCR2, SLIT2, MAP3K2, NDUFA9, SPATA13, RPL35A, NDUFB9, DDI2, ATP5PD, ECE2, PACC1, EBF2, CASS4, SEC61B, RPS2, PSMA4, NUDT5, ALG3, PRELID1, COX5A, MEMO1, EIF6, EP300, PDSS1, UBE2C

Column: ijmsv22p2419s1.pdf-1-VPS39
Genes (40): ATG2B, GAPDH, NDUFB4, GCNT4, KMT2C, WDR74, AP1S1, MRPL15, FICD, IQSEC1, CENPH, UQCRB, TGFBRAP1, RPL37, NDUFV2, CARF, GUK1, LIN9, IPO9, RALGAPA2, TECPR1, BAZ2A, DNAJB14, NDUFA8, TATDN3, HEG1, PCDHGB6, MRPL58, UMPS, UQCC2, TXNL4A, MSMP, MRPL17, TMEM245, PCLAF, HNRNPA2B1, PRKG1, PRRC2B, SELENOH, MBD5

Column: ijmsv22p2419s1.pdf-2-MECP2
Genes (39): PCBD1, AKAP12, HSD17B10, AKAP11, SNRPA1, NOL7, CD93, STARD8, RUMY2, PLA2R1, TAF11, MYSM1, DENND5B, MFN2, RPL39L, PTMA, RPS10, CMSS1, ZNF641, TLN1, POLR2I, RPS7, ZNF609, RPS20, NSL1, ZKSCAN8, MIDEAS, AURKB, NDUFAF2, PYGO1, RUVBL1, PEAK1, FMN1, MRPL32, NEDD8, MRPL14, CCNB1, TAF10, ENTREP3

Column: ijmsv22p2419s1.pdf-2-LINC00467
Genes (37): NR3C1, NDUFB5, SLC24A5, FEM1B, RPP40, RPL32, ITSN2, GIT2, CHEK2, MARCKSL1, GPATCH2L, DOCK1, RBX1, SNX30, ANKFY1, PAFAH1B3, KRABD2, PIGU, POP4, ARHGEF17, SIK3, COMMD7, SFT2D1, GOLT1A, KIF22, NUDT1, TMEM127, PSMG3, HNRNPL, ANKRD44, APTX, BTAF1, OPHN1, RBM43, FOSL2, ZNF70, TGFBR2

Column: ijmsv22p2419s1.pdf-2-FARSB
Genes (39): MRPL27, PLEKHA7, NIFK, CDK1, VRK1, HMCES, IDS, TMEM14C, NFAT5, TUBA1C, ABT1, BTBD8, BAZ2B, CNPY2, SLC8A1, EIF3M, P2RY1, CHM, COQ3, FKBPL, ROCK2, DOCK11, PMVK, MRPL11, TACC1, NDUFV3, SYNRG, ACP1, SFMBT2, MALSU1, SOD1, RUMY1, RBM8A, CDKL5, ZBTB20, UBE2I, RIDA, GBF1, EPB41L2

Column: ijmsv22p2419s1.pdf-2-ATP5MG
Genes (37): APEX1, MCTS1, MAN2A2, PRDM5, PROX1, ARHGEF39, MRPS26, LRCH1, NDUFB10, CCNT1, PDE3A, ZNF32, COX5B, NCOR1, ITGB3BP, RAI1, CDCA3, ANP32B, ROMO1, NUP37, TECPR2, ATP23, PIK3CG, RPS19, TAF5L, MACF1, SCN7A, TRAIP, UQCR10, ZNF592, ATP7A, HAUS8, PDCD2L, ATP5MC3, EPG5, MFSD2B, SRP19

Column: ijmsv22p2419s1.pdf-2-INO80
Genes (18): RGPD6, ZNF660, BCCIP, CMC1, ADD1, IGSF9, AFF1, ZXDA, PCDHGA9, GMNN, USP12, TTC13, CPSF3, RUSC1, TAF1L, BUD23, NACA, WASF2

Column: ijmsv22p2419s1.pdf-3-TOMM22
Genes (36): ROCK1, ZFYVE26, TMEM183A, NUCKS1, NOL10, EEF2KMT, ARHGAP31, MRPL52, RABIF, DAAM2, FNIP2, SBF2, RBMX2, SUMO2, TIMM8A, UBE2T, IPO9, MEA1, THSD7A, HRH2, STMN1, TMEM81, COP1, DST, MEX3A, UTRN, NCOA2, PRDM11, PTPRB, COA4, PCDHGA12, TIMM17A, TSFM, ATP5ME, EYA3, ACBD6

Column: ijmsv22p2419s1.pdf-3-MED13L
Genes (38): RNF181, DYNLRB1, CKS1B, RPL37A, METTL26, SYNJ1, STX6, NEK9, GNPAT, RPS15A, AGO1, ARF5, SNRPG, FIRRM, INPP4A, TTC28, NDUFAF4, NPM1, PPA1, SSR2, RAB11FIP5, ASPM, KIF14, TRMT10C, LRIG2, ZNF154, TAOK1, PCNA, IL6ST, KLF7, ADIPOR1, ARHGAP20, FLAD1, TRIM44, FRMD3, TADA1, CTSO, EEF1E1

Column: ijmsv22p2419s1.pdf-3-ZC3H7B
Genes (27): TPM3, SNTB2, ZNF585B, SPECC1L, DDX39A, PTAFR, RASEF, GAB1, OXSM, FRY, POLR2G, LIFR, GNAL, PIK3C2A, NECTIN3, TEX30, MRPL23, NR1I3, ITPA, COPS6, MAN1A2, PSEN2, TRIR, TEDC2, TJP1, SIK2, DENND5A

Column: ijmsv22p2419s1.pdf-3-NDUFA7
Genes (37): ARPC5, MTERF3, POMP, ELOC, SRSF7, TIMM50, RPS6KA2, MCTP1, MRPS15, B4GALT3, TCF12, FLG, DPY30, PABPN1, OR4M1, DENND2C, SUSD1, GNS, MRPS12, EXOSC7, RFC4, GAS7, HMBS, NFIC, CLIP1, TRANK1, SNRNP25, ZNF483, FOXN3, POLD2, DAZAP1, BIRC5, VPS13B, TOR3A, RAE1, DLC1, PCSK5

Column: ijmsv22p2419s1.pdf-3-Unnamed_2
Genes (11): DYNLT1, DROSHA, MORN2, PEX11B, NUP37, SPRTN, HNRNPU, PACC1, EFNA4, RUMY4, NDUFAB1

Column: ijmsv22p2419s1.pdf-4-EPRS
Genes (37): LSM2, UCHL5, RBM34, DDX59, DNAH14, FSAF1, RBBP5, EXO1, NUP133, CACYBP, TBCE, CNIH4, KLHL12, TIPRL, UCK2, PRDX6, CCT3, SNRPC, NEK2, FH, TFB2M, COA6, METTL13, H3-3A, MRPL13, RUMY1, PRCC, MRPS14, HAX1, DHX9, INTS7, TSEN15, DAP3, LYPLAL1, GLRX2, MRPL9, MIX23

Column: ijmsv22p2419s1.pdf-4-SSBP1
Genes (38): NVL, RAB25, PARP1, CDC73, NOP58, SCAMP3, RRP15, MRPL3, WDR12, NTPCR, PIGC, MRPL1, SRP9, UFC1, METTL5, DARS2, NDUFAF4, SF3B4, CENPF, CENPL, ATP5MK, PSMA2, MTX1, ARL8A, TPRKB, LIN9, TPR, MRPL24, METTL18, ILF2, DSTYK, NUF2, FLVCR1, EIF2D, SCNM1, BRIX1, KDM5B, TMEM9

Column: ijmsv22p2419s1.pdf-4-RP11-242C24_3
Genes (37): PUM3, JTB, MRPL51, GCFC2, GEMIN6, IARS2, ARV1, MCTS1, H2AZ2, YOD1, NOL10, LTAP1, URB2, ATP5F1C, RAD54B, RAN, TBC1D7, POGK, NAXE, GINS1, PIGM, JMJD4, CENPH, OR7D4, UMPS, DDX10, GTF2H5, AHCTF1, PFDN2, TSACC, RPP30, ESRP1, ATIC, RUVBL1, ENY2, SUMO1, THOC7

Column: ijmsv22p2419s1.pdf-4-PARPBP
Genes (36): SNAP47, CCT8, RFC2, CCT4, CHTOP, FBXO28, PPIL1, HDGF, UBAP2L, ARF1, PTTG1, ENTREP3, GPHRB, YARS2, SKA3, PMF1, KIF20A, TBPL1, COQ3, CDKN3, MTBP, CHEK2, PPIH, COX20, SUV39H2, GMNN, SARNP, WDHD1, KIN, LSM5, ZNF124, ABRACL, RMI2, LAMTOR2, ADSS2, CPSF3

Column: ijmsv22p2419s1.pdf-4-NAE1
Genes (33): MIS18A, COX7A2, VPS45, DSCC1, PALB2, MSTO1, NOL7, SLC50A1, KIF18A, RPP38, PSMA3, HDDC2, GTF3C6, MTCH2, DLGAP5, MRPL55, KIF11, TCP1, BROX, CKS2, BPNT1, HDAC2, ERCC6L, PSMA1, CSNK2B, TAF5, NCAPH, BTF3L4, CDC45, RIOK2, SGO2, HNRNPA3, POLE2

Column: ijmsv22p2419s1.pdf-5-GMPS
Genes (39): DYNLL1, SF3B6, CHEK1, ITGB3BP, KIFAP3, TIMM23, PAICS, EIF2S2, PDCL3, VCF2, USP39, NDUFS5, MRPL47, DNAJC2, DESI2, GPATCH4, PSMB1, RNPEP, CMSS1, CCDC167, ORC3, PDCD5, EMG1, NSL1, WDR75, NOP56, TMCO1, PRUNE1, IGSF9, DCAF13, ANAPC7, NOPCHAP1, INTS13, UBE2C, RAB4A, CCSAP, TTC13, INTS8, NUP155

Column: ijmsv22p2419s1.pdf-5-LMNB1
Genes (39): RPA3, TRAIP, HPF1, EHMT2, MLF1, ERH, RPS6KC1, SNRPF, TOR1AIP2, UAP1, SGO1, ODR4, MRPS33, RPL26L1, STMN1, CNOT10, RNF187, HNRNPAB, RIOK1, NDUFA12, HELLS, BUB1B, HEATR1, GLMP, MRPL15, ISG20L2, DCTPP1, DCAF6, SH3BP5L, MRPL42, NDUFB3, EZH2, KNTC1, RBM45, AIDA, DCUN1D5, PCLAF, C1orf35, NDC80

Column: ijmsv22p2419s1.pdf-5-RPS27
Genes (42): MRPS21, CCZ1, DEDD, PWP1, FKBPL, PAK1IP1, TROAP, CDK1, UQCC6, ACTL6A, SS18L2, PRRC2C, PSMD1, MRPS9, MCUR1, ACOT13, ZNF672, LTV1, FAM20B, NOL11, LRR1, RPL22L1, MRPL18, SMG7, TATDN3, CCDC138, CCNA2, PDCD2L, KIF4A, EIF5B, HYLS1, PLK4, HPRT1, CBX3, MEMO1, C8orf76, TXNDC17, ECT2, BOLA3, ANP32E, RANBP1, PTGES3

Column: ijmsv22p2419s1.pdf-5-PCNA
Genes (40): CDC20, NIT2, TXN, PNPT1, DSN1, UTP6, TIMM9, SAAL1, SAYSD1, DEPDC1B, PTRHD1, SPC24, SPAG5, DONSON, TRAP1, HSPE1, PSMG2, ZC3H8, HNRNPL, EIF3E, PRIM2, ZNF669, ALKBH2, RPP21, ATP5MJ, ACP1, MPHOSPH10, NENF, C2orf76, NIFK, TOMM40L, DNA2, CENPE, PPIA, FANCD2, FBXO5, CDC25C, MELK, CDC25A, TBCA

Column: ijmsv22p2419s1.pdf-5-PXN-AS1
Genes (39): REPS1, CALM2, TAF1A, ZNF670, CEP55, TRIT1, HSPA4, UHRF1, LYSMD1, OIP5, MDM4, NUP85, EBPL, RRM1, SKA1, CAMSAP2, IQGAP3, APH1A, SFXN4, TPM3, PIK3R4, HMGN3, PDCD2, NUDCD1, BLZF1, NCSTN, EBNA1BP2, RAD54L, DMAC1, EIF2B3, C18orf21, ELAVL1, KIF2C, MCM3, GLRX5, RUMY2, RNASEH2A, AURKB, TBP

Column: ijmsv22p2419s1.pdf-5-PSMB5
Genes (40): RPL30, SENP3, TUBB, RAB5IF, GEMIN2, TARBP1, LYRM4, MCM6, DRG1, CHD1L, UQCRH, NUTF2, TAGLN2, RFESD, CHML, NCBP2, TXNL1, PSME4, SLC25A44, GGCT, NTAQ1, USF1, BUB1, CDC123, DNAJB11, SUCO, CHAC2, HMMR, NEIL3, CDK8, KIF23, NONO, CCNB2, ALG6, SNX27, SPDL1, E2F5, C1QBP, KATNA1, RPL39L

Column: ijmsv22p2419s1.pdf-6-TPX2
Genes (37): POC1A, NUDT5, AIMP2, CENPQ, POLR2K, ARMC10, EPCAM, BLM, EXOSC9, FANCG, ATP5PO, NECTIN4, TMEM258, MTARC1, GTF2H4, DBF4, MCM10, BOLA1, ELK4, MRPS35, HNRNPC, TTC27, DUSP23, KIFC1, GLRX3, CENPK, DGUOK, BZW2, CCDC59, CDCA8, FANCB, UBE2Q1, CENPN, POLR3C, DENR, UBE2V2, SETDB1

Column: ijmsv22p2419s1.pdf-6-PSMG1
Genes (35): KLHDC9, ATP5PF, CENPI, SNRPB2, HDHD5, ZNF317, MRS2, PNO1, MARCKSL1, RAD51AP1, NKRF, FDPS, KPNA2, IFTAP, MRPL22, RAB3GAP2, HJURP, ORC5, SCML2, SEH1L, GTPBP4, SOX4, HIKESHI, ARHGEF39, MDN1, SRSF1, HNRNPA2B1, MAGOH, SLC41A1, SACK1D, PLK1, NUP88, SRPK1, ZSCAN16, PTMA

Column: ijmsv22p2419s1.pdf-6-LYAR_497
Genes (33): MASTL, VDAC1, NDUFAF5, SMC4, ZBTB41, VARS1, GNL2, MDH1, TCAIM, CHCHD4, GTF2IRD1, ALDH9A1, THUMPD2, VASH2, TXNL4A, RPUSD3, ZNF670, STMP1, COA5, UQCRB, HROB, TARS1, COG2, DNMT3B, LAD1, ASF1A, DEGS1, SKP2, FIGNL1, GPHRA, IPO4, DNTTIP2, CDCA7

Column: ijmsv22p2419s1.pdf-6-Unnamed_1
Genes (33): LRRC40, E2F3, MAP3K21, CYRIB, NUSAP1, RACGAP1, FEN1, S100A11, MRPS22, THOC1, CCNE2, POLQ, PRIM1, ZNF32, NDUFB6, CTPS1, RIDA, SASS6, TOMM70, ERI3, MRPL39, VANGL2, SMN1, TOP2A, MRPL30, MSH2, CWC15, PARP2, ZC3HC1, C11orf98, UCHL3, ZNF706, DNAJC9

Column: ijmsv22p2419s1.pdf-6-MND1
Genes (33): EXOSC1, WDR53, TCERG1, E2F1, TLCD1, COX5A, NUP93, PFDN6, COX7A2L, PMS1, RGS5, HSPA14, RPL39, EXOSC8, C5orf34, ABCB10, AUNIP, HMGB2, CLTA, NDC1, CRIPT, PIGU, ANP32B, TMEM177, UBL5, CMC2, POLR3G, ZC3H15, POLR1H, FAM111B, NDUFB11, PSMA5, HMGN1

Column: ijmsv22p2419s1.pdf-7-SMARCA4
Genes (11): NGDN, EIF2A, TRIM27, SLBP, NPM3, TSEN2, RFC5, RAD1, TMEM97, MRPS15, JPT1

Column: ijmsv22p2419s1.pdf-7-POLE
Genes (12): MCM2, SERTAD4, SRP19, SMIM30, RAB29, IAH1, GLO1, PYGO2, RHEB, U2SURP, LAGE3, DHX57

Column: ijmsv22p2419s1.pdf-7-UQCC2
Genes (11): TATDN1, AFG2B, CREB3L4, TAF1D, PRPF3, ORC6, MRPL17, HSP90AA1, UTP11, PUS7, NASP

Column: ijmsv22p2419s1.pdf-7-EIF2B1
Genes (12): CCZ1B, SBK1, PUS1, VTA1, CDK5RAP1, HSBP1, RBM8A, GEN1, APOO, SYNCRIP, XRCC4, ATP23

Column: ijmsv22p2419s1.pdf-7-COPS5
Genes (10): APEX1, AHSA1, MTIF2, FUS, TFDP2, ZNG1B, POLA2, PAIP1, SNX14, SYNJ2BP-COX16

Column: ijmsv22p2419s1.pdf-8-Unnamed_1
Genes (24): PPA2, TEDC2, DHFR, FBXO45, MGME1, TMEM70, CEP78, RAD51, ZNF883, TRA2B, APTX, GTF3A, TXLNG, CUL3, UXT, GTPBP10, ZYG11A, DHTKD1, SNRPD2, BIRC5, TXNDC9, MRPL35, RHNO1, RBMX

Column: ijmsv22p2419s1.pdf-9-MTX2
Genes (38): CDCA5, SUMO1, DPY30, HOXC10, LCLAT1, HMGA1, ARV1, PCGF6, GORAB, HMCES, METTL25B, DNAH14, PMVK, GOLT1A, NRDC, TSNAX, KIF20B, OPN3, CCDC59, STRAP, PDCL3, COCH, TAF5L, CSE1L, COX5A, ZNF281, COX7A2L, KRTCAP2, TOMM20, POLR1C, XPO1, BRIX1, CCNB1, UBE3D, SLIRP, POLR1B, TUBA1B, PTRHD1

Column: ijmsv22p2419s1.pdf-9-Unnamed_4
Genes (18): SDHC, TIPRL, TMEM14B, LIN9, PSMD4, NDUFB11, B4GALT3, TBC1D7, ADIPOR1, FLAD1, POLR2H, USF1, RPA3, NOL7, RNASEH2A, THUMPD2, DDX59, JMJD4

Column: ijmsv22p2419s1.pdf-9-Unnamed_6
Genes (18): TXN, NUDT5, MORN2, RRP15, SNRPB2, SFXN4, SF3B4, GTF3C6, PSMB1, BOLA1, HDGF, STX6, TEX30, SFT2D1, TLCD1, TPRKB, TRMT10C, PIGU

Column: ijmsv22p2419s1.pdf-10-NDUFAF4
Genes (26): ILF2, MRPL1, FARSB, BUD31, MGST3, PDCD5, TAGLN2, RPP40, NDUFAB1, MRPS14, BIRC5, PRDX6, MRPL24, LAMTOR2, ALKBH2, PSMA3, HMGN1, CLTA, UBQLN4, IPO9, GLRX2, AIDA, TPM3, MIS18A, DGUOK, DAP3

Column: ijmsv22p2419s1.pdf-10-MRPL15
Genes (26): SCAMP3, AURKB, PDSS1, CKS1B, PSMG2, ANAPC7, C1QBP, RPL22L1, SS18L2, GGPS1, MAGOHB, TIMM17A, IGSF9, NENF, ZNF672, NOP58, TTC13, MRPS33, UMPS, ARPC5, CENPL, CPSF3, NDUFS2, PUS1, TUBA1B, FKBPL

Column: ijmsv22p2419s1.pdf-10-MRPS9
Genes (26): ABRACL, PPIA, TADA1, COQ3, SNRPG, RPL39, RPL30, PDCD2L, HAUS8, SRP19, RAB25, MRPL17, APEX1, RFC4, SF3B5, NDUFB6, APTX, ERH, PYGO2, TMEM183A, NTPCR, TRIAP1, UXT, MRPL9, TXNL4A, GEMIN6

Column: ijmsv22p2419s1.pdf-10-TIMM8A
Genes (26): PPIH, SKA3, BPNT1, RABIF, FH, ZNF695, NUCKS1, TMEM9, NUTF2, CHTOP, NDUFB3, CCDC167, DUSP23, DUSP12, PSMA2, MCTS1, METTL18, MRPL18, RFC2, COX16, PTMA, MTFR2, PARP1, DEDD, HDDC2, RBM34

Column: ijmsv22p2419s1.pdf-10-CMC2
Genes (26): MRPS5, PFDN6, SSR2, CCT3, PSMB5, RNPEP, DYNLL1, MRPL55, MRPL14, USP21, UBL5, TRIM11, DTYMK, HNRNPAB, TAF11, EEF1E1, CHEK2, TMEM177, ENY2, RAB4A, PSMB4, APOO, APH1A, HSPE1, TMCO1, SPC25

Column: ijmsv22p2419s1.pdf-10-NVL
Genes (25): GMNN, SARNP, TOMM5, NIT2, CBX3, DTL, CACYBP, CDC123, MRPS15, TATDN3, MARCKSL1, MAGOH, EXO1, RBM8A, NDUFA12, TSACC, GNPAT, RPP21, TMEM258, ACP1, MRPS21, NDUFA9, ZNF32, VPS72, NDUFS5

Column: ijmsv22p2419s1.pdf-10-PIGC
Genes (26): ANP32B, VRK1, UBE2Q1, HNRNPU, UCK2, HNRNPL, PFDN2, RPL39L, SSBP1, PRCC, SCNM1, NOL10, RPP38, NEK2, VPS45, CDKN3, FDPS, EIF2D, TRAP1, TXNDC17, UQCRH, LYPLAL1, SNRPD2, TMEM81, RPL26L1, RMI2
